Paper: PMC4278361
Gene lists read by software from the paper's tables and supplementary files (Rummagene). Names were converted to human gene symbols, whatever the organism studied; row order is not kept.

Column: v1.xml-Table_1-Gene_ID
Genes (27): ORMDL3 HLA-DRA IKZF4 USP38 TSLP GATA3 IL33R IL33 RORA SMAD3 GSDMB PSORS1C1 DPP10 IKZF3 IL6R RAD50 HLA-DQB1 PYHIN1 IL13 IL18R1 PDE4D WDR36 TNIP1 ADRA1B IL2RB GAB1 PRNP
